Paper: PMC10997518
Source: Rummagene, which extracts columns of genes from supplementary tables. Genes are given as human symbols even where the study used another organism, and not in the table's order.

Column: 41388_2024_2981_MOESM3_ESM.xlsx-DEGs_CD133-_EIF4G2KDvsControl-Unnamed_0
Genes (129): SLC27A5, TMOD1, WSCD1, SEMA3C, ETV7, RPL39, GADD45A, RIN2, RNF208, WNT7B, TRAF3, TNNT1, EPAS1, PLLP, CPNE2, CBLL1, CCN1, SEMA3F, ALDH4A1, TM4SF1, VSTM1, ABHD8, UGCG, KLHL13, PLEKHA1, GBP1, MYRF, TAF15, GPNMB, ASRGL1, EMP3, EIF3J, ADORA2B, NTN4, IFI27, PTPRU, PAIP2, WDTC1, QPRT, ANXA6, MS4A15, KRTAP2-3, PTK6, CHST3, EIF4G2, FOXC1, ZDHHC3, ABCA3, SLC25A36, PRSS22, TMEM61, STC2, NME4, ANGPTL4, GZMM, GLS, LAMC1, HTRA1, DEAF1, S100A16, KLF4, MSMP, USP14, CXCL1, FHL1, CPE, CAMK2N1, EHF, ERICH2, SLC22A17, ANO6, SPEG, ZNF367, PCDH1, ROBO1, E2F2, PCSK5, NID2, FHL2, FBXO2, IL1RAPL1, DDIAS, ESF1, KLC3, CYSRT1, CD24, PPARG, L1CAM, PHETA1, EED, FXYD5, SLPI, ROBO3, BRSK1, APOC1, F2R, CD74, KCTD17, CLIP4, CST6, ACSL4, FBXO11, CTH, CD163L1, CDC42EP3, RTN2, LCP1, ZNF467, CRYAB, CETN2, PNPO, SLC20A2, ELFN2, TLE3, KIF3A, SYK, TCN2, LRP12, CLIC4, SIPA1L3, IFI35, IL1R2, PLPP5, SMIM30, HOXA5, PJA2, PLCB4, MAP1LC3B, MFSD12

Column: 41388_2024_2981_MOESM3_ESM.xlsx-DEGs_CD133_EIF4G2KDvsControl-Unnamed_0
Genes (858): AKTIP, PCDH1, TMEM40, ZNF672, INAFM1, BCHE, HES6, ZBED2, SLC7A7, ZSCAN22, CAMK2N1, EMP1, RAPGEF3, RCAN3, GPRC5A, SH2D5, CAV2, CPNE3, GFUS, DHRS2, RPP25L, USF1, ZNF607, MAMDC4, SEZ6L2, NTN5, ACOT7, KIRREL1, TERT, SLC23A2, TRPM2, MTR, GANC, IL32, CHKB, TP53BP2, TNFAIP2, MRPL41, SPON1, PPM1N, CCDC136, EFCC1, GSTZ1, RCL1, GDF15, PIGP, SLC26A2, STS, MRPL24, POLM, IPO9, WNK4, ST3GAL1, DUSP10, MYRF, ALG2, VASP, BRI3, FLAD1, STMN3, SLC39A8, PUM3, ATF5, CUX1, FIRRM, UBE2G2, FUOM, NME3, ARID5A, DHDH, GXYLT1, DRC8, IFT88, CAPS, RASSF1, ZBTB37, AKR1C3, URM1, CD163L1, PRRG4, FGF21, POGK, C5, MEGF9, SHC1, POFUT2, MB21D2, DYNLT4, PTK7, EPHB4, IFT140, FCGBP, EEF1A2, DENND5A, RANBP6, RNF208, ARHGAP23, LRFN1, CDK9, RFX5, REXO4, LCP1, SGPP2, NFKBIZ, LAMTOR2, BNIP3, TOR4A, SALL1, ATOSB, CTSC, NDUFS2, PAX2, LGALS3, PRKAR1B, PPP6C, POU3F3, PACSIN3, ERMP1, S100A1, HSD3B7, RAB25, NDRG2, ZNF692, VAMP1, CBLC, FADS1, CYSRT1, SNRNP27, ISYNA1, RFPL2, ZNF32, COL26A1, ZDHHC11, GGT7, FURIN, GJB4, TMEM198, BIVM, APOC1, DLG4, MSMP, TMBIM4, SLC31A2, KPTN, SMYD2, PAQR5, DHRS3, CLDN9, HOXA5, LRG1, MDC1, CPNE5, HSD11B2, UBAP1, TFPI2, CHID1, PPP1R18, SLC48A1, RWDD2B, SHROOM2, EPAS1, PLPP5, CERS1, ANKFY1, B3GNT3, GRTP1, CREB3, SMIM30, CDKN2A, DENND2A, CCDC97, ARHGAP40, B4GALT3, ENTR1, NCS1, PCNA, LAD1, MREG, NEURL3, RNF223, CDH16, HEXIM2, RC3H2, GIPR, CLIP3, GALNT2, TM4SF19, FBXW5, SLK, ROBO1, TMCC2, PADI3, OPN3, ACP6, CXCL2, FAM117A, S100A4, REEP6, GMDS, MEF2D, S100A16, KMT2C, KRT23, SURF2, KLF4, CCL28, CHD1L, NAA35, LGMN, LAMC2, NDUFA6, SLC25A29, CLIP4, FSCN1, THEMIS2, ID3, APH1A, POLR1E, HAGHL, UGCG, NAT14, NFKB1, GLS, CDC42BPA, FAM177A1, HAUS6, PIGC, DCTN3, GLIPR2, RPS6, UBAP2, PTPN3, ZNF584, GAREM2, PTGR1, LSM14A, SAA2, CYP4F3, SCYL3, CXADR, MAL, FBLIM1, CLDN3, TMEM62, DNAJC1, STAG1, SEMA6B, IMPACT, SNAPC3, HHAT, C19orf73, KIAA0040, PIAS3, KLC3, SET, PKD1L2, DPY19L1, IL1R2, CKB, NEK6, ST6GALNAC6, COX20, CYTH2, CEACAM19, FHL1, ITPKB, IL17RB, SNX9, PPARG, NSMF, MELK, FH, TOMM5, C1orf198, DAPK1, NR0B1, BTBD16, DIP2A, PLEKHA1, ARHGEF40, HRH1, ABITRAM, NRARP, CDK18, ZFP62, ERLN, ID1, HOXA11, CCDC198, INTS7, POMT1, CENPF, THBS3, DNMT3B, RANBP9, ZNF496, ZNF480, MSTO1, TAP2, CLK2, UCK2, YBEY, NDRG1, PIR, TEAD2, RHEX, TARBP1, DONSON, SRSF8, CTSK, FOXC1, PLGRKT, NEURL1B, GALNT18, DARS2, DNHD1, HTATIP2, NPDC1, PALM2AKAP2, LAT2, CD40, MT2A, ZNF467, MED24, B4GAT1, SOX17, MPC2, RPL32, IMPA2, LMTK3, RGS3, NT5DC4, COG2, C3orf52, F2RL1, AP3S1, STOML2, PDXK, GLMP, MAB21L4, ADIPOR1, ABCB6, GTF3C5, CD24, ARL4D, CST6, STK11IP, LMCD1, FSAF1, SDC1, ICAM2, SH2D6, GNA12, ITGB2, FAM20C, ISG20L2, RAB26, APLP1, CNTRL, CD74, ALDH1A1, TM4SF1, CGN, SWI5, TRUB2, FGGY, HOGA1, HMGB1, EXD3, L1CAM, POGLUT2, ZNF416, MKRN1, MUC1, VPS45, INTS3, PLEKHA4, SCNN1A, FMC1, PDIA4, ANO6, CERCAM, MANEAL, LYPD6B, SNX25, MAT2A, AOPEP, SDHA, MRPS12, HOXA6, SULT2B1, ATP5PF, TNS1, CEP85, PARP1, SIGMAR1, ARL8A, GZMM, CDC42EP5, SNN, ERICH2, MAP1LC3B, NPLOC4, SFN, TNNC1, RHOB, BEND7, ANGEL2, SVIP, DPP7, PSMD4, SEMA4A, PANO1, TIMM50, PLEKHG4, NTF4, TRAPPC6A, H2BC12, B4GALNT3, SH3BP2, TRIM56, CCN3, TNC, CHMP1B, GDPD5, SERPINA3, DMAC1, LY6K, TSPAN13, PBX3, QSOX1, TBC1D2, TNNI3, SIPA1L2, GJB1, DDX27, SH3KBP1, BLCAP, VEPH1, ETV3, TESC, PTTG1IP, SCPEP1, SPCS3, UGT2B7, PRDX3, ABCA4, SLC1A5, BAIAP2, SEMA3B, SP140, ANKRD13B, GUK1, PSEN2, CFAP20DC, SMOC2, TTF1, GADD45B, UBAP2L, SPOPL, DOK7, EGLN1, ULBP1, AUH, ATP11A, ZNF776, COQ8A, PSTK, PSMD11, CHST13, ARRDC1, AKNA, ZNF524, MYEOV, SYMPK, COQ8B, EIF1, RTN2, MRPL57, GLRX2, APOE, RPH3AL, MGST3, H2AZ1, TIMELESS, CDKN1C, SMIM22, ZNF419, PCNT, LIMS2, NINJ1, FAM171A2, RAB13, FKBP9, ABHD15, C1orf53, TCN2, RIGI, ARHGEF37, ZNF530, GRHPR, MRRF, EFNA4, KNDC1, PCSK5, THSD4, PAXBP1, SMARCA2, SMIM5, DPH3, TTC39C, MAPK9, COQ4, SYTL3, EFNA3, NEK8, PLEKHA6, NRTN, RBM15B, PTPDC1, ORC2, GOLT1A, ASH1L, INPP1, SCARB1, NFIB, ZSWIM9, COL4A1, PXDC1, AGRN, PPIE, ADORA2B, BFSP1, SEMA6A, GSDMB, NQO2, NAXE, DNAJB6, FLT3LG, ALDH1B1, ACO1, NIBAN2, ENO2, MSLN, EHD2, ASS1, SUCO, SNAP47, SFXN5, KLHL30, PSIP1, CTU1, CLTA, IKBKE, SAA1, ANKRD10, SLC39A11, MRS2, PPOX, GNL1, VSTM1, NR1H2, TNNT2, CPVL, PTAR1, GRAMD1A, LTBP4, WNT7A, LRFN4, MAT1A, EXOC3L4, KHSRP, HRCT1, CKS1B, TPM2, NID2, MORN2, CEP19, TRIM68, IQGAP3, OPA3, ACSL1, DUS4L, MAGEF1, MCM2, RUSC2, MGAT5, PCSK7, ZNF226, SUSD1, RBM3, SLC19A1, SH3GLB2, TCTA, STOM, LGALS1, DEGS1, MST1, CRYAB, TSPAN14, TMEM52, ILF2, MILR1, RPP25, ZNF784, APOM, TOR1AIP1, UHRF2, GPNMB, ENTREP3, SELENOM, SERPINA5, CKAP4, PCNX2, TRIO, SCIN, CHDH, SHISA9, MAP3K10, MT1X, PTPRU, SLC25A16, CA2, SPACA9, PTGS1, FBXL18, IMMP2L, ADAM15, NVL, VDR, SPP1, BAIAP3, SLC25A15, PDCD2L, EPN3, TM4SF4, ZNF185, EHHADH, GPR143, MTMR12, MSH5, TCTN1, SCCPDH, SECTM1, ALDH1A3, TPRN, CERK, PIGR, TTC8, FAM89A, LHFPL6, ANKRD2, INIP, SLC25A25, TFEB, ERFE, EIF2AK2, SMAGP, TADA1, BPNT1, PABPC1L, LRCH1, DMWD, VASN, TSHZ1, MAP4K1, CFAP73, ASPNAT, ERRFI1, PWWP3A, ZNF274, DCAF6, TMEM143, TNFRSF25, COL4A2, KIF5B, NCSTN, NRN1, CASTOR1, C21orf58, GADD45G, UNC5A, PPFIA3, GPATCH4, PPP1R15A, FGFR4, SLX9, LBHD2, SEPTIN1, PTK6, CLEC11A, GCHFR, KCNJ4, UBA7, USP21, TMPRSS4, TRIB1, KRTCAP2, SSUH2, C1orf116, ASRGL1, SAT1, C3, PPP3CC, MAN2B2, IL6R, NIPAL3, AIF1L, VAV2, RNASEH1, ARHGEF11, TBC1D17, BBC3, TBCE, LETM2, BAHCC1, NPHP1, ABCA3, DPF1, C12orf75, RPIA, ICAM1, ERN2, ZNF576, CCER2, WWC1, KBTBD11, DUSP2, SLC2A6, PGPEP1, TMEM134, BABAM2, ETV7, MPC1, ANXA9, C9orf85, IDH2, RRP1B, MTARC2, JMJD4, GAS2L3, SEC14L1, EVA1A, SIRPA, EXOSC3, KDM1B, PMPCA, KIF21B, LCN2, HNRNPU, AMT, BIK, DCAF12, KIF12, SLC16A3, FUT1, NPIPB2, LAPTM5, EEIG1, SDCCAG8, HMGB2, NR6A1, SNX27, WDR31, GUCA1B, SCAF1, RHPN2, PSMB4, NUDT3, DUSP23, FBXO10, TOMM20, APOL3, PTPN13, CNTLN, AVPI1, PIGO, NECTIN2, SCARF2, BICD2, SMTN, UCK1, URB2, DDIT4, CALB2, NUDT2, S100A6, SIAE, DCBLD1, UBE2H, DBP, RNF157, SLC44A3, SPNS2, ATP2B4, LAMB3, HINT2, HABP4, PRDM15, CEP135, NCEH1, NACC2, LAMA5, ATP1B1, RIPOR1, TSNAX, FNBP1, QPCTL, LAMC1, PMVK, ID2, PADI1, BZW2, ZNF773, ISG20, CHKA, CRABP2, NOSIP, B4GALT4, TSPAN1, FBXO8, PLLP, TYW2, ADGRA3, NENF, RPL34, RRAGA, FAT1, SLC27A1, MARCHF2, NID1, ULBP3, DEPTOR, CXXC5, TIPRL, TUBGCP4, RNPEP, GORAB, UFC1, GPRC5C, TRIM14, KLF6, GLIS2, BBLN, CLIC4, VARS2, ARTN, MLXIPL, DZIP3, TLCD2, MAG, PFKFB3, PPP2R2C, TINAG, MFSD11, HCFC1, ZBTB14, CABLES2

Column: 41388_2024_2981_MOESM3_ESM.xlsx-DEGs_CD133-_vs_CD133_Control-Unnamed_0
Genes (71): PLEKHA1, ATP10A, S100A1, MUC3A, PPP2R2C, RIMKLB, ST6GALNAC4, AHR, FMOD, ZMIZ1, TNS4, ITGB2, SH2D6, MUC1, TMOD1, KLF13, TRIB2, CCL28, PLLP, SMOC2, DHRS2, ABCA4, SLC47A2, TM4SF4, SCIN, F3, PRSS22, NRP2, RAB25, TNNI3, RBM15B, FXYD5, COL26A1, KHDRBS3, LMTK3, PROCR, CA12, ID3, GJB1, HTRA1, ACAT2, GRIN2D, CD24, SMIM5, GZMM, TNNC1, SMAGP, FGFBP1, RHEX, GJB4, CAV1, SH2D5, CDH16, POU3F3, ZNF185, ALDH1A1, ARHGAP23, B3GALT5, SOX17, CRABP2, DAPK1, FGF18, AKR1C3, GOLT1A, PFKFB3, CALB1, KRT13, PAX2, KCNK1, TSPAN1, PROM1

Column: 41388_2024_2981_MOESM3_ESM.xlsx-DEGs_CD133-_vs_CD133_EIF4G2KD-Unnamed_0
Genes (829): ADAMTS9, CD7, ETHE1, ZMIZ1, NCOR2, HMMR, RHPN2, JUN, ZNF776, QSOX1, VASN, GRHL3, XXYLT1, RGS20, AKT2, CPVL, TMCC2, DARS1, EIF4G2, C1orf53, IL17RB, KIF3A, BSPRY, HMGB2, HOXA11, NIT1, AMIGO2, ARSL, IGF2BP2, SIPA1L2, MELTF, FUOM, IL20RB, GRTP1, ATP2C2, PPARD, FH, GAREM2, SPCS3, RIPOR1, NUAK2, PLEKHF1, AP3S1, RREB1, AMT, FBXO46, PTPN14, EMID1, SDC1, SDCCAG8, FCGBP, LBHD2, CGN, KANK1, SCML2, PCCA, SEMA7A, ROBO3, COL4A1, TRIB1, CLEC11A, PYCR2, RTN4R, UBXN4, GADD45B, MRPS12, MTR, SHB, PSMD4, ME1, LIN37, SAMD4B, TRAK2, GLRX3, CHST13, TFPI2, ZNF551, OTUB2, LYPD6, RAPGEFL1, TEAD2, AHR, DUSP10, MILR1, PLSCR1, B3GALT5, EXD3, SHISA9, CD46, KLF13, POLE3, RARG, STARD8, TMEM54, B3GNT3, ASS1, PECR, MN1, LETM2, NDRG2, POGLUT2, SOX17, GLRX2, DOK7, SLC6A6, ME3, RPS27, RNF135, PDXK, SMAD6, ADGRL1, F11R, NUDT18, PPP1R37, TWNK, PTK7, GGT7, CD40, KNTC1, SMYD2, SLC35C1, MPRIP, SLC2A8, SYNE4, ZDHHC3, RAPGEF1, CAMK1, HRCT1, BCAM, CNTRL, SCNN1A, PODXL, ADAMTS1, DENND1A, MID1IP1, SPIRE2, NLGN2, EMP1, PRRG2, CXXC5, SLC44A1, NRTN, PCNX2, ALS2CL, CXCL3, BCHE, LRRN4, DAP3, HHAT, IPO9, LTBP2, EEF1A2, RHOB, KRT19, ENDOG, HSPB8, PROM1, STOML2, KLHL30, LRRC75B, PAIP2, ATP10A, PAX2, BCAT2, CCDC9B, TDRD7, RAB29, SERTAD2, EDEM3, ZNF18, DCAF6, GALNT9, KCNN4, OXR1, LRG1, PFDN2, KRTAP2-3, RRP1B, FGFBP1, ATP2A1, CREB3L4, SLPI, B4GALNT3, ENDOD1, SIGMAR1, LEMD1, DKK3, WDR62, VDAC1, JCAD, PTPRJ, NUDT19, COG2, KLHL12, ERFE, MTERF3, NAA35, DEPDC1, DNHD1, UNC13B, BFSP1, PTRH1, DUSP23, ATP1B1, CIZ1, FGFR4, N4BP3, FSCN1, SH2D6, SAPCD2, CREB3, DMAC1, ITGB3, PJA2, RFPL2, STRN4, SEMA3C, PC, DEGS1, TARBP1, ERN2, SPNS2, ANKS6, PLK3, RSAD2, ARHGAP40, MXI1, GBA2, NIBAN1, ARHGEF37, PPP2R2C, TRIB2, UNC5B, EXOC3L4, ELFN2, REEP6, DHRS3, TLE3, MED22, CBLC, ACSL1, LAPTM5, COPA, CHD1L, CASP4, PACSIN3, UBAP1, NECTIN2, LMCD1, ZNF526, BICC1, DCTN3, PDCD2L, USP20, C9orf85, NUDT2, LAT2, PKN3, DPF1, ENTR1, EMP3, KAZN, SMIM22, RRAGA, MAPRE3, SMIM1, GABARAPL1, NKD2, GALT, RPL32, IL18, TMEM238, TLE6, PRKAG2, MED25, C12orf75, NDUFA6, FAM20B, INTS7, SECTM1, CATSPER1, NEK7, PANX2, ZNF524, ARHGEF11, SNX10, ABCB6, RGS10, ZNF227, SURF6, BIK, LRRC8A, ZNRF2, SCAF1, ARHGEF40, PHLPP1, VRK3, B4GALT3, ZNF529, ABCB10, DMWD, NAE1, LIMS2, CDC42EP5, F2R, REPIN1, RPL39, AP1S3, EHF, NUDT21, SMOC2, MAN2B2, CAMK2D, IFI27, REXO4, RAB3D, AOPEP, BIVM, SPON1, TNNT1, GJC1, INPP1, SYMPK, MYEOV, NCMAP, RUNX1, ATF5, MTG2, NPAS2, CCDC107, RBM34, STS, FMOD, RBBP8NL, FLYWCH1, ZNF544, CKS2, NDUFS2, LAD1, UBE2G2, CTC1, PADI1, MANEAL, NR6A1, DTL, ZSWIM9, LIN54, RBM42, BAHCC1, SDE2, CKS1B, TEX2, ALG8, ZNF530, PROCR, BICDL1, FAM20C, PCDH1, POU3F3, YBEY, ENHO, SURF2, CLTA, METTL18, KIAA0040, RAP1GAP, DDX59, KLHDC7B, EGR1, GZMM, SLC50A1, DUSP12, NME3, MAPK11, NEK8, ALDH1A1, ICAM2, F12, SLCO4A1, NME4, IL17RE, NOTCH3, ADAM15, RAB26, TNFAIP8, ADM5, RNF38, TXN, TUBA4B, CHTOP, SLC7A5, ALDH1B1, SEMA4D, CXCL1, HNRNPU, E2F2, ZNF628, TBC1D2, RPP25L, FAM25A, C19orf47, CTH, RHOBTB2, MELK, CLDN16, U2AF1L4, CRISPLD2, KRT13, NKX2-5, GNPAT, SPNS3, ETV4, SLC48A1, PSCA, OPA3, STING1, VASP, SPEG, POFUT2, SELENON, TRAF2, GALNT18, SLC2A9, SHISA4, FXYD5, RNF187, BLCAP, MEF2D, PABPC1L, H2BC12, DRC8, EFNA3, NCSTN, MAP3K21, HTATIP2, KLHDC9, CKAP4, RNF157, ZBTB42, UBXN8, RCAN3, BTD, KRT8, ACADM, PCNT, FBXL18, IL6R, ZNF32, SERPINA5, BLZF1, FHL2, PIAS3, TMEM144, EPHA1, TP53I3, IL1RAPL1, CD70, PCSK4, TMTC4, RAPGEF3, LARP4B, LBR, ZNF467, C19orf73, DENND2A, LYPLA1, TMEM61, SEC14L1, PIEZO1, LY6K, ZNF274, ADAT3, HTRA1, IDH2, TRAPPC6A, TLN1, RHOF, NAPA, ZBTB5, ARHGAP18, ATOSB, TIMM50, TSNAX, PMAIP1, PIGP, LY6D, ACSS2, PAQR6, CERS1, ARHGAP23, ITGB8, NENF, RBPMS, LRFN4, PITPNM2, SPRTN, KIF21B, SUCO, ST3GAL1, CCN1, BCL3, TNS4, CTU1, TOMM20, ITPK1, DNAJB5, CRTC1, LAMB3, FGGY, ASB9, LRRC37A3, SERPINA3, GLIS2, KIFC2, LIG1, GORAB, ZNF358, PRSS22, CHKB, UBAC1, GPR143, F3, KCTD17, UNC5A, ABL1, GRHPR, RIN2, TNS3, ARHGAP35, CENPV, SMAD3, TMOD1, ZNRF3, PTPRK, RGS3, PTGS1, TRPM2, SIPA1L3, ACSL4, PLGRKT, CAMK2N1, POLR1G, IFI35, SYDE1, WNT10A, ALDH3A2, ISG20, SLC25A29, LHFPL6, RGP1, TCTA, PBXIP1, NMNAT3, TPM1, BROX, DENND10, CEP250, SHC1, TNFSF15, HSD11B1L, GLE1, BEND7, COL6A1, CA12, DPY19L3, NUP54, CYTH2, CACFD1, SP140, NES, TBCE, IFI6, ZNF416, TNFAIP2, LGALS3, ANXA6, ADAMTS15, ZNG1A, CALB2, BAIAP2, RABL6, USH1C, CALB1, TSNARE1, CCER2, SLC27A4, OPLAH, NLRC5, COL26A1, RARRES2, CKB, CIB2, TAP2, SH3KBP1, DHRS2, RTKN, BRD3, MAP3K20, EPDR1, ABTB2, SOD3, PTPN3, IL32, ZNF516, CBARP, PPP1R18, ZDHHC11, TBKBP1, PBX3, LRP12, NIBAN2, SNX14, BPNT1, SPACA9, SYTL1, COL18A1, MR1, IGSF3, PALM3, DSCAML1, ETV2, CELSR2, PDHA1, GLIS3, POMT1, TMEM80, TTC39C, PLCB4, DARS2, AHNAK, SLC22A17, WDTC1, SNAPC3, PEX7, SERPINB1, WSCD1, EEIG1, MSMP, ENTREP3, ARAP2, FTCDNL1, MB21D2, ZNF784, FAM89A, MYCBP2, ACAT2, PEPD, MAMDC4, SPPL2A, HGD, SCARA3, OPN3, USP14, TOR4A, WDR4, SCCPDH, MUC1, SLC27A1, TMEM41A, TM9SF3, RTN4, UCK2, FAM3C, SEL1L3, CLBA1, SLC47A2, BRSK1, MIDN, FBXO2, GSDMB, MIGA2, SMARCA2, NCS1, TMPRSS4, MZF1, HPN, GPHN, RPS6, TESK1, TSEN15, EFNB1, SFTA2, C1QTNF6, IL15, THBS3, MAT1A, CREG1, KIFC3, TMEM198, PPM1H, RNASE4, OVGP1, ARHGAP33, WNT7B, SAP30, CXCL2, CYP1A1, COL4A2, SLC7A7, CPNE2, CLDND2, SELENOM, ABCA2, PIGR, ZER1, FAH, ZNF687, S100A1, SLC27A5, RINL, TIPRL, BTBD16, PLEKHA4, KRT23, MBIP, TRUB2, VAC14, RNF208, ZNF787, DHDH, IRF7, TATDN1, ZCCHC7, FIRRM, CRYBG2, PPL, FBLIM1, TFEB, SCPEP1, SPRY1, OSCP1, EEF1AKMT4, NFIX, AUH, ANXA1, TMEM37, WNT7A, RAB25, DLG4, UBAP2, FGF18, ZBTB7B, DYNLT4, GCLM, ALDH9A1, COQ4, CLCF1, ALCAM, DMPK, DOK1, BBLN, PHETA1, TNNI3, EPS8, DDC, PGGHG, SSNA1, NRP2, RNPEP, SRP9, NFIL3, PACC1, TGFBI, CYSRT1, DPP7, SCNN1D, MARCHF8, ERAP1, SUSD6, EPRS1, TARS2, PSMD11, ANKRD13B, GBP1, ARHGEF2, CFAP73, HLA-DMB, DRAM1, FIZ1, SULT2B1, CELF2, PTPRU, EFNA4, CEBPD, SCIN, PADI3, SNX27, CST6, BLOC1S3, OSBPL1A, HMGA2, LCN12, APOM, NOSIP, KCNK1, DCAF12, PALM2AKAP2, NEO1, SLC66A3, GPAT3, CNST, PAQR5, KBTBD11, ACO1, ANGPTL4, VAV2, CRABP2, SLC45A3, DBP, MPP1, MAG, SEMA3F, LGMN, KDELR1, SAT1, SLC25A45, ASB6, HOGA1, CAV2, MS4A15, GDPD5, SLC16A5, SNRNP27, PTPN13, ZNF576, PLEKHA6, VAMP1, GLCE, SORT1

Column: 41388_2024_2981_MOESM4_ESM.xlsx-CD133-_EIF4G2KD_CD133-_Control-Unnamed_0
Genes (59): CYSRT1, KLC3, C8orf33, PYROXD2, F3, NCEH1, SULT2B1, PADI3, ANKRD2, RTN2, URI1, PLCB4, XIAP, PDCD2L, CHDH, S100A14, EPDR1, SWAP70, ECI2, BICC1, CD99, FSCN1, AXL, ANXA6, ICAM1, LARS2, CD74, EIF4G2, IMPA1, EMC10, NCS1, TRAPPC8, PGPEP1, WNK1, UAP1, TBC1D2, RAB21, S100A16, S100A13, DNAJC3, CLIC4, ACAT2, ALKBH5, ASB9, SLC20A2, FYTTD1, SLC26A2, RAB12, LRRC45, PROM1, SDE2, NHLRC3, CDC42BPG, ACY1, MICAL3, NUDT6, SCEL, QPRT, RPIA

Column: 41388_2024_2981_MOESM4_ESM.xlsx-CD133_EIF4G2KD_CD133_Control-Unnamed_0
Genes (292): CKAP4, RAB25, GNAI1, MLST8, SLC35A4, SPCS2, CCDC97, KHSRP, TPM1, ENO2, EXOSC3, ARHGAP5, STOM, RDH13, AK3, HCCS, MICU1, ECE1, SPRYD4, VPS37B, TBCE, OSBPL8, CXADR, TNFAIP2, MSTO1, TBC1D2, ACADSB, RAB4A, MTFP1, PTGR1, VAV2, MVP, MRRF, ASRGL1, SOAT1, TLN1, HMGB2, TSNAX, TEX10, PDIA4, SPCS3, IMPA2, CTDSPL, SDCBP, NAT14, RRAS2, ALG2, SNX9, NKRF, ACP6, NDUFS7, DHRS2, SULT2B1, IPO9, ACSL1, CLN5, NMNAT1, ABCC3, CD9, GPRC5A, CEP170, RAB3GAP2, NFIX, WDR18, STRBP, SPCS1, EPN2, DIMT1, GRK2, PADI3, NHLRC2, GNA13, AASS, DHCR7, NOC2L, EEF1A2, GLE1, FSCN1, AIF1L, RIGI, RAB21, GET4, NT5C3A, BROX, BAX, NDUFA9, SLC6A6, LRRC45, HIGD2A, GSTZ1, ETFDH, OAT, AGPAT2, MBP, AUH, ATPAF2, IARS2, SCCPDH, ISYNA1, DOCK1, ALDH9A1, SHC1, CA2, KLC2, EXOC1, PHF23, GALT, SLC27A4, NOL6, RHOF, COX15, EBP, SLC16A3, TOMM40, GPX1, MTAP, SEC11A, CAMK2D, UQCR10, ALDH1A1, LAD1, NENF, MRE11, BCAR1, PLEKHA6, NAXE, DNAJB6, SRGAP1, LRRFIP1, FYTTD1, NCS1, CALB2, RNASEH2C, NR0B1, CHMP4A, ARMC10, MTR, FH, ALDH1B1, AP2A1, EPS8, DARS2, CD74, DUS3L, SPRY1, HM13, RASA3, GCLM, RHPN2, ACO1, ALDH1A3, TNIK, GGH, AKR1B1, MRPS25, MBOAT7, ITGA2, PVR, TARS2, MRPL17, SLC1A5, PLGRKT, RAD50, UQCRC2, LAMB3, BACH1, URM1, ALDH3A2, C1orf116, GNG12, GPX4, CCDC137, PTPN3, CHDH, NIBAN2, S100A13, PUM3, FUCA1, GPRC5C, PTGES2, RAD23A, LMCD1, ANK3, KLC3, OPA1, TUT7, FBXL18, ACBD3, EGLN1, URB1, AXL, PRCC, SLC26A2, BSG, DLD, VCP, SCIN, MYO1D, PSIP1, CDC40, NDUFA2, RABGGTA, NR2C2AP, PARP1, NXN, EIF2D, ME1, MGLL, ENAH, F3, S100A4, GFUS, LAMC2, RAB12, NBN, CHAF1A, SIGMAR1, PPP2R2A, SDHB, SEPHS2, WDR26, ZNF622, MTX2, IVD, METTL15, CD47, MST1R, PLCG2, SPTBN2, STOML2, NCAPG2, RNASEH2B, TSLIG3C, LRRC57, XRN1, LGALS1, AKR1D1, PIK3R2, ICAM1, PADI1, SH3KBP1, SNX30, NFIB, AK4, DHPS, S100A9, GALNT2, FMR1, CPNE3, RRP1, URB2, FLNA, BCAM, PAPOLA, UFC1, HEBP2, ADSS2, CLIC4, MRPS11, SPOUT1, PDZD11, MYADM, DDX31, BPNT1, CRTAP, ANKFY1, TGM2, TOP3A, NDUFAF2, BCAT2, KIF5B, LGALS3, RTN4IP1, RNPEP, RPIA, DDX27, OXR1, CSRP1, HDGF, VASP, SRC, FTH1, MCU, METTL26, PIR, MVK, S100A14, PMVK, KLC1, FMNL2, CMC1, EXOC2

Column: 41388_2024_2981_MOESM4_ESM.xlsx-CD133-_Control_CD133_Control-Unnamed_0
Genes (20): DOCK1, SDE2, ACAT2, RAB25, MLST8, HMGA2, F3, AP4M1, CD99, EMC10, HIGD2A, LRRC45, TSLIG3C, TMEM11, S100A1, ARHGAP5, AASS, GDA, PROM1, DNAJB6

Column: 41388_2024_2981_MOESM4_ESM.xlsx-CD133-_EIF4G2KD_CD133_EIF4G2KD-Unnamed_0
Genes (264): SPCS2, ABCC3, STOM, NDUFS7, FSCN1, ITGB3, NSFL1C, BAIAP2, URB1, C8orf33, MESD, BROX, PFDN2, GDA, SNX8, NDUFAF2, SQSTM1, EPDR1, KHSRP, GET4, ALDH1B1, LAD1, LRRC45, ATPAF2, PRORP, LAMC2, NUDT6, GLMN, PTGES2, DUS3L, SCIN, DARS2, MRRF, CEP170, CNPY3, DENND6A, IRF2BP2, ALDH3A2, NAXE, GALT, CHMP4A, BCAT2, NDUFA9, TNFAIP2, SNX30, ACO1, FAM162A, OSBPL8, SEPHS2, CDC42BPG, AUH, PDIA5, ANP32E, TNS3, METTL26, TNIK, MRPS25, HMGB2, SEC11A, MBP, SHTN1, QPRT, METTL13, SEC24D, SULT2B1, NUCKS1, MGLL, KLC1, MBOAT7, PUM3, ECE1, L2HGDH, SLC25A10, NHLRC3, PRSS8, CPVL, HMGA2, CD47, LGALS3, SMCHD1, LMCD1, MICAL3, ANXA6, NIBAN1, ACSL1, SPRYD4, SLC16A3, BCAM, MVK, MTFP1, TBCE, ASB9, XIAP, PUDP, FBXL18, TUT7, EXOC2, CD9, CMC1, EEF1A2, NDUFA2, MYO1D, AKR1B1, DBN1, IRS2, ASMTL, ISYNA1, PLGRKT, CHAF1A, OAT, FLNA, KLC2, CAMK2D, RAD50, CHDH, CDC40, CISD1, EPS8, SUB1, GPRC5C, NDUFB10, EGLN1, S100A1, PROM1, PIR, MVP, HDGF, RUFY1, ARHGAP18, FUCA1, GSTZ1, SH3KBP1, SPTBN2, AP2A1, ERO1A, IDH2, NMNAT1, ENO2, RRP1, NR0B1, WNK1, ITPR3, BACH1, INPPL1, PDIA4, COX15, GCLM, ENAH, CYSRT1, EXOC1, AK4, NKRF, PYCR2, RNPEP, CALB2, GNAI1, NOA1, TBC1D2, FMNL2, MTR, FYTTD1, SPCS1, PTGR1, SHC1, MRE11, UFC1, PDCD2L, CCDC97, MSTO1, NENF, S100A14, IARS2, PIK3R2, SLC38A2, VPS37B, DHCR7, OXR1, PLEKHA6, IFT27, BICC1, IMPA1, EIF4G2, PPL, LBR, URM1, TOMM22, PAPSS1, CAV1, TGM2, SCEL, TBC1D5, ARHGDIB, TARS2, PADI1, STRBP, F3, ALDH1A3, GPRC5A, SPRY1, POGZ, TOMM40, PAPOLA, TBC1D10B, CKAP4, NEK7, RAB25, LRRC57, KIF5B, PDCD2, ALDH9A1, PMVK, ACSS2, MTAP, SIGMAR1, CXADR, NCS1, ALG2, NFIB, LGALS1, COTL1, TPM1, ACBD3, SWAP70, DPCD, F11R, SRGAP1, PBXIP1, SLC35A4, RHOF, PTPN3, UQCR10, ITGA2, ADSS2, TOP3A, RIGI, LAMB3, TPM3, ME1, PPP2R2A, ACAT2, GRWD1, MTMR6, S100A16, STOML2, SIRT3, RTN2, ITPK1, NIBAN2, ACP6, TBC1D22A, PODXL, CALU, MRTFB, BPNT1, SLC6A6, AIDA, POLR2I, TEX10, S100A2, MAPRE2, ALDH1A1, IGF2BP2, C1orf116, TRAPPC8
